Paper: PMC13547236
Gene lists read by software from the paper's tables and supplementary files (Rummagene). Names were converted to human gene symbols, whatever the organism studied; row order is not kept.

Column: v1.xml-Table_2-Participant_ID
Genes (10): F7 F5 F12 F9 F3 F8 F11 ATP5PF F10 F2
